Paper: PMC9267440
Source: Rummagene, which extracts columns of genes from supplementary tables. Genes are given as human symbols even where the study used another organism, and not in the table's order.

Column: jcm-11-03622.nxml--Official_Symbol
Caption: = 0.0050, and TCA (p-value = 0.0022) and TCG (p-value = 0.0134) in CD38 (**Table 4**)  Haplotype Analysis results of significant SNPsACMSDBST1GCCD38TCG
Genes (26): ALDH16A1, ALDH18A1, ALDH1A1, ALDH1A2, ALDH1A3, ALDH1B1, ALDH1L1, ALDH1L2, ALDH2, ALDH3A1, ALDH3A2, ALDH3B1, ALDH3B2, ALDH4A1, ALDH5A1, ALDH6A1, ALDH7A1, ALDH8A1, ALDH9A1, SIRT1, SIRT2, SIRT3, SIRT4, SIRT5, SIRT6, SIRT7
